Paper: PMC4384318
Gene lists read by software from the paper's tables and supplementary files (Rummagene). Names were converted to human gene symbols, whatever the organism studied; row order is not kept.

Column: 12859_2014_428_MOESM1_ESM.xlsx-Panel_CNA902Y-Cluster
Genes (30): ALK ATP7A ATP7B BTK CBS CDH1 CHM EPCAM FANCB FLT3 GATA1 ITCH JAK2 MAP2K2 MEFV MTAP MYPN NPHP4 PIK3CA POLH PSAP RAD21 RUNX1 RUNX1T1 SLC26A2 SLC9A9 TFG UBA1 USP16 USP25

Column: 12859_2014_428_MOESM1_ESM.xlsx-Panel_NGHS-991Y-Cluster
Genes (45): ADA AHI1 ALB ALDH3A2 ALS2 ANTXR2 AR ARSA ASAH1 BCOR BIVM-ERCC5 CASP8 CHEK1 DNMT3A ECT2L ERCC4 EXT2 EYA4 FGFR1 FGFR3 FLCN FMR1 FZD3 GLI3 GRIN2A HGSNAT IKZF1 JAK2 KAT6A LIG4 MAP7 MAPK10 MLH3 MSR1 MYO1B NPHP1 OTOP1 PEX7 PSEN1 SCO2 SF3B1 SLX4 SRC WRN ZBED4
